Paper: PMC11056188
Gene lists read by software from the paper's tables and supplementary files (Rummagene). Names were converted to human gene symbols, whatever the organism studied; row order is not kept.

Column: v1.xml-Table_1-Gene
Genes (26): ABCC8, EIF2AK3, FOXP3, GATA4, GATA6, GCK, GLIS3, HNF1B, IER3IP1, IL2RA, INS, KCNJ11, LRBA, MNX1, NEUROD1, NEUROG3, NKX2-2, PAX6, PDX1, PTF1A, RFX6, SLC19A2, SLC2A2, STAT1, STAT3, WFS1
